Paper: PMC11150407 (part 8 of 37)
Gene lists read by software from the paper's tables and supplementary files (Rummagene). Names were converted to human gene symbols, whatever the organism studied; row order is not kept.

Column: 41467_2024_48953_MOESM6_ESM.xlsx-Table_S3-3-Unnamed_33
Genes (327): ABCA1, ABCA4, ABCB1, ABL2, ACSS2, ACTL6A, ADAM10, ADAM12, AGER, AKT1, AMH, ANKRD1, AQP1, AREG, ARG1, ARHGEF12, ARID1A, ARID2, ATG7, BARD1, BBS4, BBS7, BCL2L1, BCL2L11, BDKRB1, BID, BIRC5, BMI1, BRCA2, BSN, BTK, BTRC, BUB1, CALCA, CAMP, CAPN2, CARD11, CASP1, CASP12, CASP3, CASP8, CAVIN3, CCL2, CCND1, CCR7, CCR9, CD14, CD19, CD38, CD3D, CD3G, CD44, CD52, CDH1, CDH23, CDKN1A, CDKN2B, CENPA, CFTR, CGA, CIITA, CLIP1, CPT2, CREB1, CREBBP, CRLF2, CSK, CSNK1E, CTLA4, CTSK, CXCL5, CXCL8, CXCR1, CYBA, CYP17A1, CYSLTR1, DAG1, DAXX, DEFB1, DEFB4A, DFFA, DLL3, DLL4, DMD, DRD1, DRD2, DRD5, DUOX2, DVL1, DVL2, E2F1, E2F2, EDNRA, EDNRB, EFNA2, EGFR, EGR1, EIF2B1, EIF4E, ELANE, ELK1, EP300, ERBB2, ERBB3, ESR1, F2, FCER1A, FCER1G, FCGR3A, FGF1, FGFR1, FKBP1A, FMR1, FOS, FOXO1, FZD2, FZD5, GNA11, GNA13, GNAI1, GNAI2, GNAI3, GNAQ, GNAS, GOLGA7, GPC3, GRAP2, GRB10, GRB2, GRIA4, GSK3B, HAVCR2, HES1, HES5, HFE, HGF, HIF1A, HIF3A, HK2, HLA-A, HLA-C, HLA-E, HMOX1, HOXA9, HOXB4, HRH1, HSF1, HSPB1, HTR2B, ICAM1, ICOS, IFNB1, IFNGR1, IGF1, IGF1R, IGF2, IGFBP3, IHH, IL12A, IL12RB1, IL17RA, IL17RB, IL1RAP, IL1RN, IL2RB, IL33, IL33R, IL6R, IMPDH1, INS, INSR, IQGAP1, IRAK1, IRS2, ITPR1, JAG2, JAK1, JAK2, KDR, KIFAP3, KIR2DL2, KIT, KLF11, KLK7, KRAS, LAMA2, LAT, LATS2, LDLR, LGALS1, LRP6, MALT1, MAP1LC3B, MAP2K1, MAP2K2, MAP2K3, MAP2K4, MAP2K6, MAP2K7, MAP3K11, MAP3K20, MAP3K5, MAP3K7, MAP3K8, MAPK1, MAPK3, MAPK7, MAPK8, MAPK9, MC1R, MCL1, MDM2, ME1, MIF, MKNK1, MKNK2, MPZ, MTOR, MYB, MYC, MYD88, NCK1, NFKB1, NLRP6, NOD2, NODAL, NOS3, NPPA, NPRL2, NQO1, OTOG, PAK1, PCDH17, PCSK1N, PDGFB, PDPK1, PIK3R1, PJVK, PLA2G7, PLAAT4, PLAU, PLCB3, PLCG1, PLCG2, PMS2, POMC, PPP1R15A, PREP, PRKCA, PRKG1, PROS1, PTEN, PTGS1, PTK2, PTK2B, PVR, PYCARD, RAB40B, RAC1, RAP1A, RASGRP1, RASGRP4, RASSF7, RBPJ, RCE1, RELB, RELN, RHEB, RIPK1, RPS6KA3, RPS6KA5, S100A12, SHC1, SHH, SKP1, SLAMF6, SLC1A3, SLC5A3, SMAD1, SMAD2, SMAD4, SMO, SNX2, SOCS3, SOD1, SOS1, SOX2, SPN, SPP1, SRY, STAR, STAT1, STAT3, STAT5A, STK11, STXBP3, SYK, TARS1, TBC1D4, TBK1, TBX21, TGFA, TIAM1, TIMP1, TIMP4, TLR3, TNC, TNF, TNFAIP3, TNFRSF10C, TNFRSF11B, TNFSF13, TNK2, TNNT2, TP53, TRAF1, TRAF2, TRAF3, TRAF6, TRPC6, UAP1, VAMP8, WNK1, WRN, XIAP, XRCC6, ZAP70

Column: 41467_2024_48953_MOESM6_ESM.xlsx-Table_S3-3-Unnamed_34
Genes (302): ABCB1, ACACA, ACLY, ACTL6B, ACVR1B, ACVRL1, ADAM10, ADARB1, ADORA3, AICDA, AKT1, ANKRD1, APOE, AQP1, AR, ARAF, AREG, ATF2, AVP, BAK1, BBS7, BCL2L1, BCL2L11, BDKRB1, BGN, BIRC5, BLNK, BRCA1, BTK, BTRC, CACNA1D, CARD11, CASP2, CASP3, CASP8, CASP9, CAT, CCL5, CCL7, CCL8, CCN2, CCNA2, CCND1, CCR5, CCR7, CCR8, CD200, CD274, CD34, CD3G, CD40, CD48, CDH1, CDH5, CDKN1A, CENPB, CFL1, CGA, CLDN1, CNP, CNR2, CPA3, CREB1, CREBBP, CRHR1, CSF1R, CSNK1D, CTLA4, CTNNA1, CTSK, CXCL8, CXCR4, DAXX, DBH, DEPTOR, DHH, DLL3, DRD1, DRD2, DSC3, DVL1, DVL2, E2F1, ECI1, EDN1, EDNRB, EGFR, EGR1, EIF4E, ELANE, ELK4, ENPP2, EP300, EPRS1, ERBB2, ESR1, ESR2, EZH2, FADD, FCER1G, FGF2, FGF8, FGFR1, FKTN, FLI1, FOS, FOXO1, FYN, GADD45A, GATA3, GNA13, GNA15, GNAI3, GNAQ, GNAS, GRAP2, GRB2, GZMB, HAS2, HBEGF, HCK, HES1, HGF, HGFAC, HIF1A, HLA-B, HLA-C, HRH4, HSD17B1, HSFY1, HSP90B1, ICAM1, ICOS, IFNGR1, IFNGR2, IFT57, IGF1, IGF1R, IGF2, IKBKB, IKBKG, IL12B, IL12RB2, IL17A, IL1RAP, IL1RN, IL2RG, IL33, IL33R, IL6R, IRAK1, IRAK3, IRS2, ITGAL, ITLN1, ITPR1, IYD, JAG2, JAK1, JAK2, JUN, KCNMA1, KDR, KIR2DS1, LAMA4, LAMC2, LAMP2, LAMP3, LCK, LDLR, LMNA, MALT1, MAP2K1, MAP2K2, MAP2K3, MAP2K4, MAP2K6, MAP2K7, MAP3K11, MAP3K14, MAP3K5, MAP3K7, MAP3K8, MAPK1, MAPK3, MAPK8, MAPK9, MECOM, MEF2A, MICA, MIF, MLH1, MTOR, MUC2, MYC, NEUROD1, NFKB1, NLRC5, NLRP1, NLRP3, NOS2, NOS3, NOTCH1, NPPB, NPRL3, NTF3, PAK1, PDGFA, PDPK1, PGK1, PIAS1, PIK3R1, PIP5K1C, PKHD1, PLAT, PLCG1, PLK1, PMS1, PPARA, PPARGC1A, PRKCA, PRKCB, PRKCD, PRKCE, PRKCQ, PRKCZ, PRNP, PROZ, PRPF3, PTGS2, PTK2, PTPRK, PXN, PYCARD, RAB10, RAC1, RALGDS, RASGRP1, RHEB, RIPK1, RORC, RPE65, RPS6KB1, RPTOR, S1PR1, SAV1, SELP, SERPING1, SHH, SKP1, SKP2, SLC22A12, SLC6A3, SMAD2, SMAD3, SMAD5, SNAI2, SNX1, SOCS1, SOD1, SOX9, SPRED2, SRC, STAT1, STAT3, STAT5A, STX11, SULT1E1, SYK, SYT1, TBX21, TBXA2R, TEAD4, TERT, THPO, TIMP1, TIRAP, TLR3, TNC, TNF, TNFRSF10B, TNFRSF11B, TNFRSF17, TNFRSF18, TNFSF11, TNFSF15, TNK2, TNPO1, TP73, TRADD, TRAF2, TRAF3, TRAF3IP2, TRAF5, TRAF6, TRPM5, TRPM6, TWIST1, WAS, WHRN, WNT4, ZAP70

Column: 41467_2024_48953_MOESM6_ESM.xlsx-Table_S3-3-Unnamed_35
Genes (321): ACTB, ADAM17, ADCYAP1, ADORA1, ADRB1, ADRB2, AKT1, AKT2, AKT3, AMH, ANO1, AQP4, ARG2, ARHGAP35, ARID1A, ATOH1, AVP, BANK1, BARD1, BBS5, BCL2L1, BCL2L11, BDKRB2, BDNF, BEST2, BGN, BIRC5, BMPR2, BRCA1, BRCA2, BSG, C4BPA, CACNA1C, CACNA1S, CACNG2, CALCA, CARD11, CASP1, CASP10, CASP3, CASP8, CASP9, CCL18, CCL2, CCL3L1, CCL5, CCND1, CCND2, CCR3, CCR4, CCR5, CCR6, CCR7, CCR9, CD276, CD33, CD38, CD3E, CD52, CD79B, CD86, CDC42, CDH1, CDKN2A, CENPC, CFL1, CHEK1, CNR1, COMMD7, CREB1, CREBBP, CTLA4, CTSK, CTSS, CXCL8, CXCL9, CXCR4, CYP11A1, DAPK1, DAXX, DLL4, DRD2, DVL2, DVL3, EFNB2, EIF4E, EIF4EBP2, ELK1, EP300, EPAS1, ERBB2, ERBB3, ESR1, F2R, F7, FADD, FARS2, FASLG, FASN, FCGR3A, FDFT1, FGF1, FGF18, FGF2, FGF21, FOS, FOXO1, FOXO3, FRAT1, FSCN2, FYN, FZD7, GABBR2, GADD45G, GATA2, GATA3, GBP1, GLG1, GLI3, GNA11, GNAQ, GNAS, GOLGA1, GPAM, GRAP2, GRB2, GZMA, GZMB, HAS1, HES1, HIF1A, HNF1B, HRH4, HSD17B1, HTR4, ICAM1, IFNGR1, IFNGR2, IFT57, IGF1, IGF1R, IGF2, IKBKG, IL12RB1, IL12RB2, IL17A, IL2RA, IL2RG, IL33, INS, IQGAP1, IRAK1, IRAK3, ITPR1, JAG1, JAK1, JAK2, JAK3, KCNA1, KDR, KIR2DL4, KIR2DS2, KIR2DS5, KRAS, LCK, LDLR, LIPA, LRP5, LTA, LTB4R, MAF, MALT1, MAP2K1, MAP2K2, MAP2K3, MAP2K4, MAP2K6, MAP2K7, MAP3K11, MAP3K14, MAP3K5, MAP3K7, MAP3K8, MAPK1, MAPK3, MAPK8, MAPK9, MARK1, MC1R, MET, MFN1, MICB, MIF, MRC1, MSR1, MTOR, MUC1, MUC2, MUC5B, MXI1, MYC, MYD88, MYL12B, MYLK, NFKB1, NFKB2, NGFR, NHERF1, NLRP3, NMBR, NOS2, NOS3, NOTCH1, NOX4, NRAS, NTNG2, NTRK2, NTS, PAK1, PANX1, PDPK1, PGK1, PHGDH, PIK3AP1, PLCB1, PLCE1, PLCG1, PLD2, PLG, PMAIP1, PNOC, POMC, POU1F1, POU5F1, PPARA, PPARGC1A, PPP1R15A, PRKCB, PRKCD, PRKCE, PRKCQ, PRKCZ, PRTN3, PTGIS, PTGS2, PTK2, PTPN6, RAB13, RAC1, RAG1, RAG2, RALGDS, RAP1A, RASGRP1, RIGI, RIPK1, RIPK2, RPS6KB1, SELE, SELP, SERPINF1, SH2B2, SHH, SKIL, SLC2A4, SLC3A2, SLC6A4, SMAD2, SMAD3, SMAD4, SNAI2, SOCS1, SOD2, SPARC, SPI1, SPP1, SRC, SREBF1, STAT1, STAT3, STAT4, STAT5A, STAT5B, STAT6, SUV39H1, SYK, TBK1, TCF3, TCF4, TECTA, TERT, TFE3, TFRC, TGFA, TGM2, TIAM1, TIMP1, TJP1, TNF, TNFRSF10A, TNFSF10, TNFSF11, TNFSF14, TNNC1, TOPORS, TRADD, TRAF2, TRAF6, TREX1, TRPM1, TRPM7, TSHB, TXN, UCP3, UGT1A6, VWF, WNK4, WNT3A, WWTR1, XIAP, ZAP70

Column: 41467_2024_48953_MOESM6_ESM.xlsx-Table_S3-3-Unnamed_36
Genes (305): ACSS2, ACTG1, ADIPOQ, ADORA1, AICDA, AKT1, ALOX5, AMER1, APOC2, AQP2, ARRB1, ASCL1, AURKB, BAG5, BBS4, BBS5, BCL2L11, BDKRB2, BEST2, BIN1, BIRC5, BMAL1, BMF, BNIP3, BOLL, BTRC, CAMP, CAPNS1, CASP1, CASP3, CASP5, CASP6, CASP7, CASP8, CASP9, CAT, CCL17, CCL2, CCL5, CCNA2, CCND1, CCR6, CD226, CD274, CD38, CD3E, CD79A, CD79B, CD82, CD8A, CDC42, CDH1, CDH2, CDKN1B, CFB, CLDN4, COL2A1, CR1, CREB1, CREBBP, CRH, CRK, CSF2, CTNNA1, CTNNA3, CTSD, CTSG, CTSL, CX3CL1, CYBB, CYGB, CYP11A1, CYP19A1, CYS1, CYSLTR1, DAPK1, DAZ2, DLL4, DNAI1, DVL1, DVL3, E2F3, EDN3, EGFR, EGR1, EIF2AK2, ELK1, EP300, EPO, EPS15, ERBB2, ERBB4, ESR1, ESR2, F2, F2RL3, FADD, FASN, FCER1A, FCER1G, FGF2, FGF3, FGF7, FLT3LG, FOS, FOXQ1, FRAT1, FSCN1, FYN, GJA1, GNA13, GNA14, GNAQ, GRB2, GRIN2B, GSPT1, GZMA, HAMP, HAS1, HES1, HGF, HIF1A, HLA-B, HOXA7, HOXC9, HRAS, ICAM1, ICOS, IFNGR2, IGF1, IGF2, IKBKG, IL12A, IL12RB1, IL12RB2, IL17F, IL17RC, IL25, IL27RA, IL2RA, IL2RB, IL33, IL7R, INHBA, INSR, IQGAP1, IRAK1, IRS1, ITGB1, ITLN1, ITPR1, JAG1, JAK1, JAK2, JAK3, JAM2, KCNA5, KCNH2, KIT, KRAS, LAMP2, LAMTOR3, LATS1, LCE3B, LDHA, LGALS9, LIPE, LIPG, LMNB1, MAF, MAP2, MAP2K1, MAP2K2, MAP2K3, MAP2K4, MAP2K6, MAP2K7, MAP3K14, MAP3K5, MAP3K7, MAP3K8, MAPK1, MAPK3, MAPK7, MAPK8, MAVS, MC1R, MC4R, MEF2A, MIF, MTOR, MUC1, MYC, MYD88, MYL12B, NAMPT, NFE2, NFKB2, NKX2-1, NLRP3, NOG, NOS1, NOS2, NOX1, NPHS1, NR2F2, NR4A1, NRTN, P2RY1, PAK1, PDE4A, PDLIM7, PDPK1, PGGT1B, PHC1, PHGDH, PIK3R1, PIP5K1C, PLCB1, PLCG1, PLCG2, PLK1, PPARGC1B, PRF1, PRKCB, PRKCD, PRKCQ, PRKCZ, PROC, PRPF6, PTCRA, PTGDS, PTK2B, PXN, RAB25, RAC1, RAD51, RAG2, RALGDS, RAP1A, RASGRP1, RHEB, RIPK1, RIPK2, ROCK1, RPS6KB2, RXRA, SAG, SDC4, SELE, SELL, SERPINA6, SH2B1, SH3PXD2B, SHC1, SHH, SLC18A2, SLC30A8, SLC3A2, SLC4A1, SLC7A11, SMAD2, SMAD3, SMAD4, SMAD9, SNAI1, SOCS1, SOD1, SOS1, SPP1, SRC, SREBF1, SREBF2, SRF, STAT1, STAT2, STAT3, STAT6, SYK, TAB2, TAC1, TBC1D4, TBK1, TECTB, TGOLN2, THBD, TIMP2, TNF, TNFRSF10B, TNFRSF13C, TNFRSF14, TNFSF10, TNNI3, TRAF1, TRAF2, TRAF3, TRAF6, TRB, TRPC1, TWIST1, VTI1A, WASF2, XIAP, XPC, ZAP70

Column: 41467_2024_48953_MOESM6_ESM.xlsx-Table_S3-3-Unnamed_37
Genes (302): ADAM17, ADAMTS10, ADIPOQ, ADRA1B, AGER, AKT1, APBB1, AR, ASAP1, ATF6, ATP2A2, ATP6V0A4, BBS4, BCL2L1, BCL2L11, BDKRB2, BGLAP, BIRC5, BIRC6, BSG, BTC, BTK, CAD, CAMKK1, CAMP, CAPN3, CARD11, CASP10, CASP3, CASP6, CASP7, CASP9, CCN3, CCNA2, CCND1, CCNE1, CCR5, CCR6, CD14, CD19, CD36, CD38, CD3D, CD40, CD40LG, CD79A, CD8A, CDC42, CDH1, CDH2, CDKN1A, CDKN2A, CDKN2C, CEBPA, CFTR, CHEK1, CHST1, CHUK, CLDN1, COL2A1, CR2, CREB1, CREBBP, CRHR1, CRHR2, CSF1, CSF2, CTLA4, CTSC, CTSK, CXCR4, CYBA, CYP1B1, DAZ1, DCT, DGAT2, DVL1, DYRK1A, EEF1B2, EGFR, EGR3, ELANE, ELK1, EPCAM, EPHX1, ERBB2, ERBB3, ERBB4, ESR1, ETS1, EZH2, F13A1, F2, FAAH, FABP1, FADD, FASLG, FBXO31, FCER1A, FCER1G, FGF4, FGFR2, FLCN, FOS, FOXO1, FRZB, FYN, GABBR1, GCLC, GJA1, GNA15, GNAQ, GNAS, GRAP2, GRB2, GZMB, HES1, HGF, HIF1A, HLA-DPB1, HNF4A, HOXA7, HSD17B2, HTR6, HTR7, ICAM1, ICAM2, ICOS, ICOSLG, IFNB1, IFNGR1, IGF1, IGF1R, IGF2, IGFBP4, IKBKE, IKBKG, IL12A, IL12B, IL12RB1, IL17A, IL27RA, IL33, IL5RA, INS, INSL3, IRAK1, IRS1, IRS2, ITPR1, JAG1, JAG2, JAK1, JAK2, KDM6B, KDR, KIR2DS2, KLRB1, KNG1, KRAS, LATS1, LCK, LDLR, LEFTY1, LGALS3, LIPE, MAF, MAL, MAP1LC3B, MAP2K1, MAP2K2, MAP2K3, MAP2K4, MAP2K5, MAP2K6, MAP2K7, MAP3K14, MAP3K5, MAP3K7, MAP3K8, MAPK1, MAPK3, MAPK8, MAPK9, MCL1, MDM2, MIF, MKRN1, MRPS22, MTOR, MYC, MYD88, MYO6, NCAM1, NCSTN, NFKB1, NPHS2, NPPC, NT5E, NTF3, NTRK2, NTRK3, ORMDL3, PAK1, PARP1, PDE4D, PDIA3, PDK1, PDPK1, PELP1, PGF, PIK3R1, PLAT, PLCB1, PLCG1, PLP1, PRF1, PRKCA, PRKCB, PRKCQ, PRKG1, PROC, PROM1, PRPF31, PTEN, PTGDR, PTGS2, PTK2, PTK2B, PTP4A3, RAC1, RAC2, RAP1A, RBPJ, RCE1, RELB, RHD, RIPK1, RIPK2, RPS6KA1, RPS6KB1, RYR3, S1PR2, SELE, SELPLG, SERPINF1, SERPING1, SESN2, SFN, SHBG, SHC1, SIRPA, SIRT1, SLC16A3, SLC18A2, SLC1A5, SMAD2, SMAD3, SMAD5, SMARCC1, SNAI1, SOCS1, SOHLH1, SOX9, SPP1, SPRED1, SRC, SRD5A1, SREBF1, STAT1, STAT3, STAT6, STK11, STX6, SYK, TAB2, TBX21, TELO2, TFDP1, TIMP2, TIRAP, TNF, TNFRSF10A, TNFRSF10B, TNFRSF13B, TNFRSF14, TNFRSF6B, TNFSF10, TNFSF13, TNNC1, TP53BP1, TRA, TRAF2, TRAF5, TRAF6, TRPM4, TTR, TULP1, VWF, WASF1, XPO1, ZAP70

Column: 41467_2024_48953_MOESM6_ESM.xlsx-Table_S3-3-Unnamed_38
Genes (291): ABL1, ACP5, ADAMTS17, ADORA3, AKT1, AKT2, APEX1, APOE, ARF6, ARHGEF12, ART4, BACE1, BCL10, BCL2L1, BDKRB1, BGLAP, BID, BIRC3, BIRC7, BLNK, BOK, BSG, BTC, BTK, BTRC, C5AR1, CALCR, CAMKK2, CAPN1, CARD11, CASP1, CASP10, CASP3, CASP5, CASP7, CASP9, CCL2, CCNA2, CCND1, CCNE1, CCR2, CCR7, CD274, CD2AP, CD34, CD36, CD3D, CD40LG, CD80, CDC42, CDH1, CDH2, CDH23, CDH5, CDKN1B, CDKN2C, CFL1, CHEK2, CHUK, CLEC2D, COMP, CR1, CREB1, CREBBP, CSF2, CSF2RA, CSK, CTF1, CTSE, CTSH, CYP11A1, DAXX, DGAT1, DNAI2, DROSHA, DVL1, DVL2, DVL3, E2F1, EEF2K, EIF4E, ELANE, ELK1, ELK4, EP300, ERBB2, ERBB3, FASLG, FBN1, FCER1A, FCER1G, FGF17, FGF8, FGFR1, FOS, FOXA2, FOXO3, FPR2, FYN, FZD5, GABPA, GATA3, GHR, GNA12, GNAI1, GRB2, HAS2, HIF1A, HLA-C, HMOX1, HNF1B, HPSE, HRAS, HSF4, HTR1F, HTR7, ICAM1, ICOS, IDH1, IFNAR1, IFNB1, IGF1, IGF2, IKBKE, IL12B, IL12RB2, IL22, IL6R, INSR, IRAK1, IRS1, ITPR1, JAK1, JAK3, KDR, KIF3B, KMT2D, LCE3C, LCK, LCN2, LGALS3, LIPE, LMX1B, LTA, LTBR, MADCAM1, MAF, MAFB, MAP2K1, MAP2K2, MAP2K3, MAP2K6, MAP2K7, MAP3K14, MAP3K5, MAP3K7, MAP3K8, MAPK1, MAPK3, MAPK8, MAPK9, MAVS, MC5R, MDM2, MEF2D, MLST8, MOB1B, MSR1, MTHFR, MTOR, MUC1, MYC, MYD88, NAMPT, NANOS3, NBN, NCK1, NFKB2, NGF, NKX2-2, NOS2, NOS3, NOTCH1, NTNG1, NTRK1, NUF2, OCLN, OGDH, OPRK1, P2RY2, PAK1, PAPPA, PARP1, PDK3, PDPK1, PGR, PIK3R1, PKD1, PKLR, PLA2G6, PLAT, PLCB1, PLCB3, PLCG1, PLG, POLG, POMC, POU1F1, PPARG, PPARGC1A, PREX2, PRKCA, PRKCB, PRKCD, PRKCQ, PRKCZ, PRPF8, PSMB8, PTGDS, PTGER4, PTGFR, PTGIS, PTGS2, PTK2, PTK2B, PVALB, RAC1, RAP1A, RASGEF1A, RASSF1, RHEB, RIPK2, ROCK2, RP9, RPE65, RXFP2, SELL, SELP, SERPINE1, SH3PXD2A, SHC1, SIRT2, SMAD1, SMAD3, SMAD4, SMAD7, SMARCC2, SMO, SPARC, SPIB, SPTAN1, SRC, SREBF1, SRF, STAT3, STAT4, STAT5A, STAT5B, STAT6, SYK, TAB1, TAB3, TAGLN, TBX21, TCF3, TCF7L1, TCF7L2, TIE1, TIRAP, TNFRSF10A, TNFRSF14, TNFSF11, TNFSF18, TRAF2, TRAF3, TRAF5, TRAF6, TRIM28, TRPM8, TSLP, TST, TTN, TXNIP, VAMP2, VTI1A, WDR24, WNT2, WNT3A, XBP1, XIAP, ZAP70

Column: 41467_2024_48953_MOESM6_ESM.xlsx-Table_S3-3-Unnamed_39
Genes (272): ABL1, ACTC1, ADAMTS13, ADIPOQ, AKT1, ALOX5, AMH, APOE, APPL1, AR, ATP6AP2, BACE2, BCL10, BCL2L1, BDNF, BID, BIRC2, BIRC5, BLNK, BSG, C5AR1, CAPN2, CARD11, CASP10, CASP2, CASP3, CASP4, CASP9, CBL, CCNA1, CCR1, CCR4, CCR6, CCR9, CD14, CD36, CD40LG, CDC42, CDH1, CDH2, CDKN1A, CFH, CFL1, CHEK1, CHUK, CREB1, CRK, CRYAB, CSF2RB, CTLA4, CXCR4, CYP11A1, DAPK1, DNMT1, DVL1, DVL3, E2F1, EFNA1, EFNB2, EGFR, EIF4E, EIF4EBP1, ELK1, ENO1, ENO4, EPGN, ERBB2, ERBB4, ESR1, F2RL1, FADD, FASLG, FCER1A, FGF2, FGF5, FGL2, FOS, FREM2, FRZB, FZD5, GCLC, GJB2, GNA13, GNAI2, GNAQ, GNAS, GPER1, GRB2, GZMA, HAS1, HBEGF, HCK, HES1, HGF, HIF1A, HLA-A, HLA-B, HLA-C, HNF1A, HORMAD1, HRAS, HSF1, IBSP, ICOS, IFNAR2, IFNB1, IFNGR1, IFNGR2, IGF1, IGF1R, IGF2, IGF2R, IKBKB, IKBKE, IKBKG, IL12B, IL12RB1, IL13RA1, IL15RA, IL17A, IL17RA, IL1RN, IL2RA, IL33R, IL6R, INS, IRAK1, IRS1, IRS2, ITGB1, ITPR1, JAG1, JAG2, JAK1, JAK2, JAK3, KCND2, KCNJ3, KDR, KIF3A, KIR2DS4, KLF6, KLK5, KLRK1, KRAS, LCK, LGALS3, LTA4H, LTBR, MAF, MAP2K1, MAP2K2, MAP2K3, MAP2K4, MAP2K6, MAP2K7, MAP3K5, MAP3K7, MAPK1, MAPK3, MAPK8, MDM2, MIP, MLXIP, MTOR, MUC2, MYC, MYD88, NANOG, NCK1, NFKB1, NLRP3, NOS2, NRTN, NTF3, NTRK1, NTRK2, OIP5, PAK1, PAK3, PDGFA, PDGFB, PDPK1, PGF, PICALM, PLCB1, PLCG1, PLG, PPARGC1A, PPARGC1B, PPP1R14A, PRG2, PRKCA, PRKCB, PRKCD, PRKCQ, PRKG1, PRL, PROCR, PTGDR2, PTGER2, PTK2, PTK2B, RAB5A, RAC1, RAP1A, RASGEF1B, RASGRP1, RILP, RNF19A, RPS6KA1, RPS6KA5, RPTOR, RXRA, S1PR1, SELP, SERPINE1, SERPINF2, SIRT3, SLC19A2, SLC2A1, SLC6A2, SMAD2, SMAD4, SMARCD1, SMO, SNRNP200, SOX4, SPARC, SPI1, SPON1, SPRED1, SRC, SRF, STAT1, STAT2, STAT3, STAT5A, STAT5B, STK11, SYK, TAB1, TAB2, TAC1, TCF3, TCF7, TIAM1, TIMP1, TNF, TNFRSF13C, TNFRSF14, TNFSF10, TNFSF11, TNFSF13B, TNFSF14, TP63, TRAF2, TRAF3, TRAF6, TRIP10, TRPC3, TRPM1, TSLP, TXN, VCL, VHL, WNT3A, XAF1, XIAP, XRCC6, YKT6, ZAP70

Column: 41467_2024_48953_MOESM6_ESM.xlsx-Table_S3-3-Unnamed_40
Genes (281): ADAM17, ADORA1, AGER, AKT1, APOB, APOE, AR, ARRB2, ASIC5, ATP6AP2, ATP6V0A1, ATP6V1C1, BCL10, BCL2L1, BIRC2, BIRC3, BIRC5, BUB3, C3, CA2, CACNA1C, CAMP, CASP10, CASP3, CASP4, CASP5, CASZ1, CCL17, CCL19, CCL2, CCND3, CCR3, CCR6, CD14, CD34, CD38, CD3G, CD40LG, CD79B, CDC42, CDH1, CDHR1, CDKN2A, CEBPB, CEP70, CHEK1, COX10, CREB1, CREBBP, CRH, CSF1R, CTLA4, CTNNB1, CXCR2, CXCR4, CYP19A1, CYP27A1, CYP27B1, DAXX, DDC, DGAT1, DPYSL3, DVL2, EDN1, EFNA3, ELK4, EP300, EPHB3, ERAP2, ERBB2, ERBB3, ESR1, EZR, F8, FADD, FAF1, FASLG, FBXL19, FCER1G, FGF1, FGFR1, FLT3, FOS, GAD2, GADD45A, GADD45B, GATA2, GJB1, GNA11, GNA15, GNAI3, GNAQ, GP1BB, GRB2, GRIN2B, GRN, GSDME, HBP1, HGF, HIF1A, HNRNPA1, HOXB9, HTR1D, IFNA1, IFNGR1, IGF1, IGF1R, IGFBP3, IKBKB, IKBKE, IKBKG, IL11RA, IL12A, IL12B, IL12RB2, IL13RA2, IL17F, IL2RA, IL2RB, IL6R, IL7R, INPP5D, IPO5, IRAK1, IRS1, IRS2, ITGB2, JAK1, JAK2, JUND, KDR, KIF5B, KIR2DS5, KLF5, KLRB1, KRAS, LAMA1, LARS1, LCK, LDLR, LGALS1, LGALS3, LHCGR, LONP1, LPL, LPO, LTB, MADCAM1, MAFA, MANF, MAP2K1, MAP2K2, MAP2K3, MAP2K6, MAP2K7, MAP3K14, MAP3K5, MAP3K7, MAP3K8, MAPK1, MAPK3, MAPK8, MC1R, MCAM, MCL1, MET, MICA, MIF, MOB1A, MTOR, MYC, MYD88, MYH11, NBN, NCF2, NCOR1, NFKB2, NLRP1, NOS1, NOS2, NOX4, NTF4, NTRK3, PAK1, PAK2, PARP1, PCK2, PCSK7, PDGFA, PDGFB, PDPK1, PGAM1, PGR, PIK3R1, PIM1, PIN1, PITX3, PKD2, PLA2G6, PLCG1, PLCG2, PODXL, POSTN, PPARGC1A, PPP1R1B, PRF1, PRKCA, PRKCD, PRKCE, PRKCQ, PRKG1, PSPH, PTAFR, PTGIR, PTK2, PTPN22, PXN, RAC1, RALGDS, RASGRP1, RASGRP3, RGR, RHEB, RPS6KA2, RPS6KA5, SCP2, SELE, SELL, SLC17A8, SLC2A1, SLC8A1, SMAD1, SMAD3, SMAD4, SMAD9, SNAI2, SNCA, SOCS6, SOX3, SOX4, SPARC, SPRED1, SPTBN1, SRC, SRD5A1, SRF, STAT1, STAT3, STAT5A, STRA6, STX5, SYK, SYVN1, TAB1, TAB3, TAC1, TBK1, TEAD1, TFDP1, TFPI, TFRC, TIMP1, TIMP2, TIRAP, TNC, TNF, TNFRSF17, TNFSF10, TNFSF11, TNNT2, TP73, TRAF2, TRAF6, TRPC1, TST, UCP2, VAMP3, VWF, WIF1, WNT3A, ZAP70

Column: 41467_2024_48953_MOESM6_ESM.xlsx-Table_S3-3-Unnamed_41
Genes (266): ACE, ADAM10, ADAM17, ADM, ADORA1, AIF1, AIFM1, AIP, AKT1, AKT2, ALOX5, ANK3, ARF6, ARG2, ATF6, ATG5, ATP6AP1, ATP6V0A1, BAK1, BCL2L1, BIN1, BIRC2, BIRC3, BIRC5, BRCA1, BTK, BTRC, C5AR1, CARD11, CASP12, CASP3, CASP9, CCL5, CCN2, CCND1, CCR2, CCR4, CD14, CD34, CD36, CD38, CD40LG, CD79A, CD79B, CD8A, CDH1, CDH2, CDKN2B, CDKN2C, CEND1, CFB, CFL1, CFTR, CHUK, CLDN1, CNGB1, COL10A1, CREB1, CSF1R, CTSB, DNMT3L, DUSP6, DVL2, E2F1, E2F3, EIF4E, EIF4EBP1, ELK1, ELOB, EPHB2, EPX, ERBB2, ESR1, F2, F2R, FADD, FASLG, FCER1G, FGF2, FGF6, FGFR2, FGR, FLCN, FLT1, FOS, FOSL1, FST, GAD2, GATA6, GCGR, GFI1, GNAQ, GNAS, GOLGA7, GRAP2, GRB2, GRM1, GSC, HGF, HIF1A, HLA-B, HLA-DQA1, HLA-DRB1, HMOX1, HNF1B, HNF4A, HSD11B1, HTR1E, HTR7, ICAM1, ICOS, IFNA1, IFNGR2, IGF1, IGFBP2, IKBKB, IKBKE, IKBKG, IL17A, IL23R, IL2RA, IL2RB, IL2RG, IL6R, INHBA, INPP4B, INS, IRAK1, IRS2, ITGB1, ITGB3, ITPR1, JAK1, JAK2, JAK3, KCNQ1, KDR, KIT, KLF6, KLRK1, KPNA2, LAIR1, LCK, LDLR, LONP1, LPAR2, LPL, LTB, MALT1, MAP2K1, MAP2K2, MAP2K3, MAP2K4, MAP2K6, MAP2K7, MAP3K14, MAP3K7, MAP3K8, MAPK1, MAPK3, MAPK9, MAVS, MCL1, MDK, MDM2, MEF2A, MKNK1, MLH3, MME, MRPL10, MSR1, MUC4, MYC, MYD88, NANOG, NARS1, NEBL, NEK2, NLRP3, NOS2, NOS3, NOTCH1, NOTCH3, P2RY6, PACSIN3, PAK1, PARP1, PDE2A, PDGFA, PDPK1, PGAM1, PGF, PIK3AP1, PIK3R1, PLAT, PLCG1, PLCG2, PPARD, PRKCA, PRKCB, PRKCE, PRPF3, PTEN, PTGES, PTGS2, PTK2, PTK2B, PTP4A3, PXN, RAB8A, RAC1, RAC2, RIPK1, RPS6KA5, RPS6KB1, RPS6KB2, RPTOR, RXRG, SELP, SH2B1, SLC2A1, SLC6A2, SLC6A4, SMAD1, SMAD2, SMAD3, SMAD4, SMAD7, SMARCD2, SNCA, SOCS6, SP1, SRC, STAT1, STAT3, STAT4, STAT5A, STAT5B, STAT6, STRA6, TAB2, TAC1, TADA3, TBX21, TCF4, TCF7, TDO2, TEAD2, TFDP2, THBD, TIRAP, TMPO, TNFRSF8, TNFSF11, TNFSF13, TNNT2, TRAF2, TRAF3, TRAF5, TRAF6, TRPM1, VCL, VDAC1, VPS35, WWOX, ZAP70

Column: 41467_2024_48953_MOESM6_ESM.xlsx-Table_S3-3-Unnamed_42
Genes (257): ACAA1, ACE2, ACTL6A, AKT1, ALCAM, ATP2A2, BCAN, BCL10, BCL2L1, BGN, BIRC3, BIRC7, BLNK, BRD4, BSG, BTK, C1QBP, C3, CAMP, CAPN2, CASP1, CASP3, CASP5, CAST, CCL11, CCL2, CCND1, CCND2, CCNE1, CCNE2, CD14, CD33, CD3E, CD40LG, CD48, CD79A, CD79B, CDC42, CERKL, CHEK2, CHUK, CKAP2, COL10A1, CREB1, CRP, CSF1R, CTLA4, CXCR4, DDIT4L, DMRT1, DNMT1, DSP, DVL1, DVL3, EGR1, EIF4EBP1, ELK1, EP300, ERBB3, EZH2, EZR, F2R, F2RL1, F2RL2, F3, FASLG, FGF7, FGFR1, FGFR2, FLOT2, FLT1, FLT4, FOS, FOSB, FOXM1, FYN, GABPA, GATA4, GDF9, GDNF, GGPS1, GNAQ, GNAS, GP1BA, GRAP2, GRB2, GRIN2A, GSC, HARS1, HBEGF, HES5, HGF, HIF1A, HLA-C, HLA-E, HMGB1, HPSE, HRAS, HSPBAP1, HTR1B, HTR4, ICAM3, ICOS, IDH2, IFIH1, IFNAR1, IFNGR1, IFNGR2, IGF1, IGF1R, IKBKB, IKBKE, IKBKG, IKZF1, IL10, IL12A, IL12B, IL12RB1, IL12RB2, IL17A, IL17RA, IL17RC, IL1RN, IL20RB, IL2RA, IL2RB, IL6R, INPP5D, IRAK1, IRS1, ITGB1, ITPR1, JAG1, JAG2, JAK1, JAK2, KAT2B, KDR, KIFAP3, KIT, LATS2, LCK, LDLR, LEPR, LIPE, MALT1, MAP2K1, MAP2K2, MAP2K4, MAP2K6, MAP2K7, MAP3K14, MAP3K5, MAP3K7, MAP3K8, MAPK1, MAPK3, MAPK7, MAPK8, MAPK9, MCL1, MDM2, MEN1, MKNK2, MTOR, MYC, MYD88, MYLK, NCF2, NCF4, NCOA2, NET1, NGFR, NOS2, NOTCH1, NOTCH2, NOTCH3, NOTCH4, NR1H2, NR3C2, OXTR, P2RY11, P2RY4, PARD6A, PDGFA, PDPK1, PIK3R1, PIM1, PITPNM3, PLAUR, PLCB1, PLPP5, POLG, PPARD, PRKCA, PRKCD, PRKCQ, PRKCZ, PRTN3, PTGER4, PTGIR, PTGS2, PTK2B, RAC1, RASGRP1, RASGRP3, RGS9, RHEB, RHOA, RIPK1, RPS6KA5, RPTOR, RUNX1T1, S100A12, SAA1, SCN1A, SELE, SELP, SELPLG, SGCG, SLC16A7, SLC2A1, SLC2A4, SMAD2, SMAD3, SMAD6, SMAD9, SMARCD3, SOST, SPP1, SRC, SREBF1, STAT1, STAT3, STAT5A, STAT5B, STK11, SUFU, SYK, TAB1, TAC1, TADA3, TBX21, TEAD4, TIRAP, TMC1, TNF, TNFSF10, TNFSF13, TNFSF13B, TNNT2, TRAF2, TRAF3, TRAF6, TWIST1, WNT4, ZAP70

Column: 41467_2024_48953_MOESM6_ESM.xlsx-Table_S3-3-Unnamed_43
Genes (241): ABL1, ACE, ACLY, ADAM10, ADAM17, ADIPOQ, ADORA3, AKT1, APEX1, AR, ARHGEF12, ATP6V0C, BAK1, BCL10, BCL2L1, BCL2L2, BIRC3, BIRC5, BTK, CACNG2, CAMP, CARD11, CASP1, CASP3, CCL17, CCL2, CCN3, CCND1, CCNY, CCR3, CCR6, CD40LG, CD47, CD48, CD79A, CD79B, CDC42, CDH1, CDK5, CDKN1B, CDKN2A, CLCA1, CRB1, CREB1, CTLA4, CTNNA1, CTNNA2, CTNNB1, DAXX, DRD3, DVL3, EDARADD, EDN1, EDNRA, EGLN2, EIF4E, EIF4EBP1, ELANE, ERBB2, ERBB3, ESR1, ESR2, EZR, F2, F2R, F2RL2, F3, FAF1, FANCA, FASLG, FBXO5, FCER1A, FCER1G, FGF19, FGF2, FGF7, FGFR1, FGFR2, FGFR4, FLT4, FOS, GALR3, GJA1, GNA12, GNAI1, GNAQ, GNAS, GNPNAT1, GRB2, HBEGF, HES1, HES5, HGF, HIF1AN, HLA-A, HMGCR, HOXC8, HTR7, ICAM1, ICOSLG, IFNA1, IFNAR1, IGF1, IGF2, IKBKB, IKBKG, IL12B, IL12RB1, IL13RA1, IL17A, IL17F, IL17RA, IL27RA, IL2RA, IL2RB, INS, IRAK1, IRS2, ITGAM, JAG1, JAG2, JAK1, JAK2, JAM3, KDR, KIR2DL3, KL, KLRC1, LATS1, LCK, LEPR, LGALS1, LIM2, MAFB, MAK, MAP2K1, MAP2K2, MAP2K3, MAP2K4, MAP2K7, MAP3K5, MAP3K7, MAPK1, MAPK3, MAPK8, MAPK9, MCL1, MET, MIF, MLST8, MTHFR, MUC16, MYBPC3, MYC, MYD88, MYO5A, NCF2, NFKB1, NOS2, NOTCH1, NOTCH3, NR3C1, NTS, P2RY12, PAK1, PDPK1, PIK3R1, PIM1, PLA2G7, PLAUR, PLCB1, PLCB3, PLCG1, PLCG2, PNMT, PNPT1, PPARGC1A, PPBP, PPY, PRKACA, PRKCB, PRKCH, PRKCQ, PROC, PTEN, PTGER2, PTGER4, PTK2, RAC1, RASGRP1, RASGRP3, RETN, RIPK1, RORC, RPS6KB1, S100B, SELE, SELL, SELP, SGCD, SH2B2, SH3BP4, SHBG, SLAMF6, SLC2A1, SLC2A4, SLC6A8, SMAD1, SMAD2, SMAD4, SMAD9, SMO, SOX9, SPARC, SRC, SRD5A1, SREBF2, STAT1, STAT3, STAT6, TAB1, TAC1, TACR1, TIMP3, TNFRSF13B, TNFSF14, TNNC1, TP73, TRAF2, TRAF3, TRAF3IP2, TRAF6, TSHR, TTN, TXN, VAMP7, VCL, WAS, WASL, YBX1, ZAP70

Column: 41467_2024_48953_MOESM6_ESM.xlsx-Table_S3-3-Unnamed_44
Genes (227): ABL1, ACLY, ACTL6A, ACTL6B, ADAM12, ADORA2A, AGER, AKT1, ALDH7A1, APOE, AR, ATP6V0A2, AVP, BCL10, BIRC2, BIRC3, BIRC5, C5, CARD9, CASP1, CASP3, CCN1, CCNE1, CCR3, CD19, CD38, CD3D, CD40LG, CD59, CD79A, CDC42, CDH2, CDKN1A, CDKN2B, CFTR, CLRN1, CPLX1, CREB1, CREBBP, CREM, CRP, CRYAB, CSF2RA, CSK, CTNNA1, CTNNB1, CYBB, CYP1B1, CYSLTR1, DDAH2, DFFB, EGR1, ELANE, ELK1, ELOC, ESR1, ESRRA, ETS1, F2RL3, FAF1, FASLG, FCER1G, FDFT1, FGF2, FGFR1, FLT1, FOS, FOXA2, FXN, FYN, GALR2, GATA3, GNA13, GNAI2, GNAQ, GRAP2, GRB2, GRIA2, GRM5, GSTM1, GSTT1, GUCA1B, HBEGF, HGF, HLA-B, HRAS, HSPD1, HTR1A, HTRA2, ICAM1, IFNAR2, IFNGR2, IGF1, IGF1R, IGF2, IKBKE, IKBKG, IL10, IL11, IL15RA, IL17A, IL22, IL22RA1, IL2RA, IL2RB, IL31, IL33, IL6R, INS, INSR, IRGM, IRS1, ITGB3, JAG2, JAK1, JAK2, JAK3, KCNN4, KRAS, LCK, LEFTY1, LGALS1, LPL, LTA, MALT1, MAP2K2, MAP2K3, MAP2K4, MAP2K6, MAP3K14, MAP3K5, MAP3K7, MAPK1, MAPK3, MAPK8, MAPK9, MARK2, MDM2, MLST8, MTOR, MYC, MYD88, MYLK, NANOG, NEDD4, NEK4, NFKB2, NGF, NOS2, NOTCH1, NTRK1, P2RY2, PADI4, PARD3, PDPK1, PGF, PGM3, PIK3R1, PKM, PLCG1, PLCG2, PMAIP1, PPP1R14A, PRKAG1, PRKCA, PRKCB, PRKCD, PRKCQ, PRKG1, PROM1, PTGER4, PTGFR, PTGS2, PTHLH, PTK2, PTK2B, PXN, RAB27A, RAC1, RAD17, RAD51, RASGRP1, RASSF1, RIPK1, S100A12, SDC1, SELE, SELL, SERPING1, SESN2, SGCB, SIVA1, SLC18A2, SLC2A1, SLC2A2, SMAD4, SMPD1, SNAI1, SOD2, SORL1, SRF, SRL, STAG3, STAT1, STAT3, STAT5A, STAT6, STK11, SYK, TCAP, TCF4, TCF7, TECTA, TIMP1, TIRAP, TNF, TNFRSF8, TNFSF10, TNFSF13B, TPO, TPT1, TRAF5, TRAF6, TWIST1, VCL, YWHAZ, ZAP70

Column: 41467_2024_48953_MOESM6_ESM.xlsx-Table_S3-3-Unnamed_45
Genes (227): ACE, ACTL6B, ADAM10, ADRA2C, AGER, AGR2, AKT1, AKT2, ALCAM, ANXA1, ANXA5, APPL1, ARTN, B2M, BACE1, BLK, BTC, BTK, CAB39, CAMP, CASP1, CAT, CBL, CCNB1, CCR3, CCR8, CD34, CD40LG, CD44, CD58, CD8B, CD96, CDH1, CDKN1A, CEBPB, CNGB3, CNR1, CREB1, CRX, CSF2RB, CTLA4, CTNNA3, CTNNB1, CXCR2, CXCR3, CYBB, CYP19A1, DAXX, DDAH1, DFFA, DVL1, ECE1, EDN1, EDNRB, EGR1, EIF4EBP2, ELK1, ERG, ERMAP, ESR2, ETS1, F2RL1, F3, FADD, FASLG, FBXO5, FCER1G, FGF10, FGF2, FGF8, FGFR3, GALR1, GATA3, GHRL, GNA11, GNAQ, GNAS, GRAP2, GRB2, GRIA1, HAMP, HAP1, HBEGF, HGF, HIF1A, HLA-E, HOXB2, HRAS, IDH1, IFNA1, IFNGR1, IGF1, IGF2, IKBKB, IKBKE, IKBKG, IKZF1, IL11, IL11RA, IL12A, IL17A, IL1RN, IL21, IL22, IL2RA, IL2RB, IL6R, INPP5D, INS, IQSEC1, IRS1, ITGB2, JAK1, JAK3, JUN, JUND, KCNMB1, KDR, KLF4, KLK7, LARS1, LCK, LGALS1, LGALS3, LPAR1, LYN, MAD1L1, MALT1, MAP2K1, MAP2K2, MAP2K3, MAP2K4, MAP2K6, MAP2K7, MAP3K11, MAP3K14, MAP3K5, MAP3K7, MAPK1, MAPK3, MAPK8, MAPK9, MCL1, MDM2, MET, MNAT1, MSLN, MTOR, MUC1, MYD88, MYLK, MYOC, NBN, NCF4, NCK1, NCOA2, NOTCH2, NPM1, NPTX1, NUP153, P2RX7, PALS1, PDGFB, PDGFD, PDPK1, PFKM, PGK1, PIK3CG, PIK3R1, PLAU, PLCB1, PLCB3, PLCG1, PLCG2, PNOC, PPARA, PPARG, PRKCB, PRKCQ, PSEN1, PTEN, PTGS2, PTK2, PTK2B, PTP4A3, PXN, RAB3A, RAC1, RAG1, RASGRP1, REG4, RPS6KB1, RPTOR, RYR2, S100B, SDC1, SERPING1, SET, SFN, SGCA, SIVA1, SLC2A2, SLC2A4, SLC8A1, SMAD3, SMAD7, SMO, SNCA, SPP1, SPTAN1, SRC, STAT1, STAT3, TAC1, TBK1, TCF4, TNFRSF10C, TNFRSF11B, TNFRSF13B, TNFSF11, TNFSF13B, TRAF2, TRAF5, TRAF6, VAMP2, VCL, WNT3A

Column: 41467_2024_48953_MOESM6_ESM.xlsx-Table_S3-3-Unnamed_46
Genes (226): ABCA1, ACE, ACHE, ACTL6B, ACVR1B, ADCYAP1, AGER, AKT1, ALAD, ANPEP, ARRB2, BCL10, BCL2L1, BGLAP, BID, BIRC3, BPI, BTK, C5, CAPN2, CARD11, CASP1, CASP3, CAT, CBL, CCL2, CCL23, CCL5, CCNE1, CD19, CD40LG, CD58, CD79B, CD8A, CDC42, CDH1, CLIP1, CNR1, CREB1, CREBBP, CRYAA, CRYAB, CSK, CTLA4, CTNNB1, CX3CL1, CYP17A1, DAXX, DDC, ELANE, ELK1, EP300, ETS1, F2RL3, FABP3, FARP1, FASLG, FASN, FCER1G, FGF2, FGF8, FGF9, FGFR3, FGFR4, FLT1, FLT4, FOS, FTH1, FYN, GCLM, GJA1, GNA11, GNA13, GNA14, GNAI1, GNAO1, GRB2, GRP, GSTM1, GYS2, GZMB, HEPACAM, HGF, HIF1A, HRAS, HSP90AA1, ICAM1, IFIH1, IFNA2, IFNGR2, IGF1, IGF1R, IGF2, IKBKB, IKBKE, IKBKG, IL12A, IL12B, IL13, IL13RA2, IL1RN, IL20, IL24, IL2RB, IL6R, IRS1, ITGB1, ITGB2, ITGB3, JAG1, JAK1, JAK2, JAK3, JUN, KCNMA1, KDR, KLF1, LGALS1, LGALS9, LHFPL5, LTA, LYN, MADCAM1, MALT1, MAP2K1, MAP2K2, MAP2K3, MAP2K4, MAP2K6, MAP2K7, MAP3K11, MAP3K14, MAP3K5, MAP3K7, MAP3K8, MAPK1, MAPK3, MAPK8, MAPK9, MAVS, MCL1, MDM2, MEN1, MICA, MLST8, MNAT1, MSI1, MTOR, MUC16, MYD88, NCK2, NCOA3, NGF, NGFR, NOS2, NOS3, NOTCH1, NOX4, NR2E3, NR4A2, NTRK1, NTRK2, ORM1, PADI6, PDGFA, PDGFB, PDPK1, PGF, PGRMC1, PIK3AP1, PLAU, PLCB1, PLCB3, PLCG1, POU5F1, PPARG, PRKCA, PRKCQ, PSEN2, PTEN, PTK2B, RAB4A, RAC1, RALGDS, RHEB, RPS6KB1, SCN5A, SDHAF1, SELP, SLC2A2, SLC2A4, SMAD4, SOX17, SPP1, SRC, STAR, STAT3, STAT4, STAT5A, STK11, SYK, TAC1, TBK1, TCF4, TFRC, THBD, TIAM1, TIMP2, TNFRSF13C, TNFRSF17, TNFSF10, TNFSF15, TRAF2, TRAF3, TRAF5, TRAF6, TRPC6, UNC119, VAMP7, VAMP8, VCL, VDR, WASF1, XAF1, XBP1, ZAP70

Column: 41467_2024_48953_MOESM6_ESM.xlsx-Table_S3-3-Unnamed_47
Genes (218): ADCYAP1R1, AGER, AIM2, AKT1, APAF1, APOE, ARID1A, ARRB1, ARSB, ATF5, ATRX, B2M, BARD1, BCL10, BCL2L1, BIRC5, BLNK, C5AR1, CACNA1C, CARD14, CASP3, CAT, CCL2, CCN2, CCN5, CCR5, CD19, CD40LG, CD79A, CDC42, CDKN1A, CDKN1B, CEBPD, CERT1, CIITA, CIMAP3, CLCA1, CLDN4, CREBBP, CRP, CRYAA, CSF2RA, CTNNB1, CXCR3, CXCR5, CYBA, DDAH2, DEPTOR, DGAT1, EDN1, EIF4EBP1, ELANE, ESR1, ETS1, EZR, F2RL1, FAF1, FASLG, FASN, FCER1G, FCGR1A, FCGR3A, FGFR1, FGFR2, FGFR4, FOS, FSCN2, FYN, GADD45B, GATA3, GCKR, GJA1, GLUL, GNA15, GNAI1, GNAQ, GRB2, GRB7, HBEGF, HGF, HGS, HIF1A, HPCA, HRAS, ICAM1, ICOS, IFIH1, IFNB1, IGF1R, IGFBP7, IKBKB, IKBKE, IKBKG, IL10, IL13RA1, IL15, IL17F, IL21, IL2RA, IL33R, IL6R, IL7R, INS, IRS1, ITGAM, ITGB2, JAK1, JAK2, JAK3, KLRK1, LCK, LPAR2, MAD1L1, MALT1, MAP2K1, MAP2K6, MAP2K7, MAP3K14, MAP3K5, MAP3K7, MAPK1, MAPK3, MAPK7, MAPK8, MAPK9, MCL1, MDM2, MICB, MSC, MYD88, NCK1, NFKB2, NLRP7, NOS2, NOTCH1, PDCD1LG2, PDGFC, PDPK1, PGR, PHGDH, PIK3CG, PIK3R1, PKHD1, PLAT, PLAU, PLAUR, PLCB1, PLCG1, POU5F1, PPARG, PPBP, PRF1, PRKAG1, PRKCD, PRKCI, PRKCQ, PROCR, PTEN, PTGDS, PTGS2, PTK2, PTK2B, PXN, RAC1, RAG2, RBPJ, RET, RHEB, RIPK1, RYR2, SCN2A, SDCBP, SELL, SELPLG, SEMA7A, SIGMAR1, SIRT1, SKP2, SLC16A3, SLC2A12, SMAD2, SMAD6, SMAD9, SMARCC1, SMO, SNAI1, SOD2, SRC, STAT1, STAT3, STAT5A, STK11, SYK, TBX21, TEAD4, TGM2, THRB, TNFRSF13B, TNFRSF8, TNFSF11, TNFSF13B, TNFSF15, TNK2, TNNC1, TNNI3, TNS2, TP53AIP1, TRAF2, TRAF6, TRPC6, TULP1, TWIST1, TXN, TXNIP, VASP, VDR, WASF1, ZAP70
